Paper: PMC5070854
Source: Rummagene, which extracts columns of genes from supplementary tables. Genes are given as human symbols even where the study used another organism, and not in the table's order.

Column: pone.0164702.s003.docx-0-Symbol_ID
Caption: proteins were designed using the primer BLAST of NCBI and nucleotide information in GenBank (**S2 Table**)  The primer sequences used for qPCR analysis of the differentially expressed proteins in the liver of AA broiler and Big Bone chickens.(DOCX)  Click here for additional data file
Genes (8): ACTB, FABP7, SARDH, TXNRD1, GLDC, HMGCS1, ACADL, DMGDH
